Gene lists read by software from the paper's tables and supplementary files (Rummagene). Names were converted to human gene symbols, whatever the organism studied; row order is not kept.

Genes (1328): CALM1, AGO4, MOSMO, ANGEL2, ITPRIPL2, WBP1L, PRR5L, KDM6A, CYP2U1, DGKG, CASTOR1, CEP55, PI15, AFF1, NDFIP2, MCTP1, SLC35F1, IMPDH1, MYOT, RNF217, DBT, ABCC3, CDC42BPA, SWSAP1, C2orf15, SACK1F, INO80D, DAG1, DSCAM, SKIL, FBXW10B, FUT4, MYO5B, LCLAT1, C5orf24, PIANP, PLEKHF2, MRTFB, GTF2H1, BNIP5, BRWD3, JAZF1, SCN3A, FRZB, KCNT2, MRPL19, CEBPG, SEL1L3, SPEN, G3BP2, RBBP8, TRIM23, LDLR, TTC9, ALG13, PCLAF, LMLN, MTRR, GDAP1, FOXP1, IFNW1, DESI2, ULK2, MID1, KRAS, NME7, SLC6A6, C3orf70, TAF4, YIPF6, GET3, ZFYVE9, PTBP3, CSF1, SGK1, MAPK14, NPTN, ING2, BLOC1S2, KLHL15, ANKRD29, PIK3CA, NECTIN3, RBMS1, TMEM59, LETM2, PGM2L1, SHTN1, FBXO28, ZZZ3, YY1, CACUL1, ZDHHC23, PHIP, LDAF1, ESR1, MBD2, PACS1, CIMIP6, RUNX2, AGFG1, CAND1, ERBB4, ZNF721, SYT2, CCDC186, PLPP5, GABARAPL1, CAST, HDLBP, DMXL2, DNAAF9, CCDC88A, MACO1, ACTN1, NTRK2, KDM2A, SNX3, NR3C2, LBH, KCNE4, ZNF516, KIF1B, ACBD5, HMGB1, TNRC6B, SEC11A, CLHC1, FOXD4, TGIF1, CNOT6L, RNF44, NCKAP5, FLNC, SV2A, ZBTB4, BTBD7, SMARCA2, SETDB2-PHF11, PDPR, CNPY3, FAM43A, ATXN10, BAG5, CCDC33, RAB13, LMNTD1, TNFRSF12A, IL26, VGLL3, CD55, TBC1D25, HBS1L, MXD1, FBXO16, GALNT1, SLC30A7, REST, USP8, PCDHA2, KRTAP2-3, SCAI, PMEPA1, RELCH, L3MBTL3, HEG1, AGPAT3, POSTN, GAREM1, DOCK4, GSKIP, PCGF5, NUP54, CAMSAP2, TMEM267, NEXMIF, SLC26A2, TFCP2L1, EPG5, STRN3, NFIC, SPRYD3, PI4KA, KAZN, ZNF800, ZNF684, PCDHA13, ZDHHC18, NMBR, RASGEF1A, PDE1C, APPL1, SRSF6, TIA1, FRS2, NCALD, SOCS5, KLHL42, WDR35, ARHGAP11A, RIMKLA, VPS26C, GPR180, PHTF2, SNTG1, CHP1, STK32B, NEUROD1, PATL1, TP53INP1, CDKL5, SPTY2D1, PCDH7, EMC7, STK39, CEP350, RAD23B, DENND4C, RAB23, TENT2, KCNK17, TMEM64, ABCD3, CEP104, GOLGA6C, SLC24A3, ABCB7, GRIN2A, TMEM117, TENT5B, RNF19A, SMCHD1, DOCK5, CSF2RB, SV2C, TKTL2, OTUD1, GIGYF1, KATNAL1, EPC2, ROR1, ZNF831, SEC22B, SRGAP2C, MAP3K2, MTF2, LONRF3, TGOLN2, NAPB, PRUNE2, SOX6, TGFBRAP1, RAB1A, ZNF680, SFMBT1, TRPC3, SOX5, GOLGA6A, ZFPM2, NAPEPLD, TLR5, RGPD1, TMEM273, ITPR1, BMP3, PPP6R2, MTCL2, ARPP19, SIK3, MIER1, B4GALT5, EDNRB, MGAT5, ACSL4, NPAS2, CASP10, QKI, SLC31A2, EIF4G2, PPP1R13L, FRAS1, EPGN, WDR1, CISD3, TXLNG, ZNF827, CAB39L, CNKSR2, SCN4B, KCNQ5, ANKRD42, CNOT6, SYT1, NFATC2, DLX1, KCNJ2, TIPARP, MTMR6, ASAP2, DLC1, KLHL28, PNP, GAD2, USP33, EPHX4, ARMC8, ACOX3, KLF13, GMNC, PPARA, TM9SF3, CASP8, CASP2, KBTBD8, DSEL, ZRANB2, ATAD1, SF3B3, SERINC3, MAPK1, TSHZ3, MBNL3, ARRDC3, TXK, SLC4A7, PRC1, LGALSL, PDE3B, MAPK8, TGM2, SACK1D, CD96, SBF2, GRM1, NIBAN3, ZNF521, C5, GTPBP10, ZNRF3, ARID4B, MAVS, GABRR1, ZNF678, ARL8A, DENND1B, EDARADD, HS3ST1, CNR1, SEMA6D, PRKAR2A, SH3D19, ATP6V1C1, GOLGA6B, GPBP1, ELK3, RBFOX2, CUX1, GPCPD1, PCDHAC2, TSC1, NBEAL2, OSBPL6, SEC61A2, FOXP2, ICA1L, ID2, RAD51B, SNIP1, DICER1, TIAM1, GIT2, VTI1A, SEC22A, ARHGAP12, C2CD5, KCNK2, WDFY3, ALS2CL, SIN3B, SLC11A2, TMEM45A, MFN1, PTGES3, RPS6KA6, AQP4, SLC35D1, PAK6, MMGT1, USP12, PSG1, SPIRE1, CGGBP1, PKNOX1, ARFIP1, CPEB3, TMEM196, CNIH4, NEK7, RNF216, BRD10, ADGRL2, CPD, MDFIC, TAOK1, FAM168A, ZDHHC7, RNF167, CAMSAP1, WNT7B, LNPEP, SPTSSB, TBK1, KLF7, BCO1, PGR, PSD, INF2, TGFBR3, ELL2, USP37, MIGA2, EIF1AX, C10orf71, POU4F1, DOCK10, ST7, PHAX, ITGA2, CDK19, HOMER1, HSPA2, ERI1, CBLN2, SLC9A6, CREBRF, NSUN5, ALG1, FMR1, RCOR3, PPP1R12A, NAT16, NME4, PPP6R3, DCP2, RAP2C, NAT1, IVNS1ABP, NOL4, PFN2, INSIG1, MEDAG, MYO9B, CSPP1, RAP1B, ZNF736, RASSF2, ELK4, TLCD5, PTGER2, INHBB, MATN3, ATF2, LIN28B, ZNF385B, FUT9, SNX27, GPR26, EMX2, AKAP7, THSD7A, PALLD, PITX1, RAB21, UBN2, ANGPT2, RB1CC1, CD164, TPGS2, KPNA6, MED12L, MINK1, VAMP1, ZNF518A, ERBB3, ARHGAP1, RFX1, ANKRD10, C11orf96, ZER1, ZMYND11, ELMOD2, PRRG4, SOCS1, ABCC9, RRAGD, TMEM9B, ZNF468, SUZ12, IL1RAP, TMEFF2, HPRT1, EXOC5, SLC16A7, CCDC47, ABR, PSAP, RASEF, DSE, ATRX, SLC26A7, MAP4K3, CRACD, HECW2, CAMTA1, CCDC126, MOB1B, RERE, MALT1, RAB8B, IGFBP3, CHIC1, DNAJB14, RHEBL1, ADRM1, ESYT1, PTK2B, FOXF2, ENPP5, FOXD4L1, MYCL, PDIK1L, PCARE, GATAD2B, TCIM, TK2, PPP2R5E, PYGO2, NUFIP2, FHL5, PCDHAC1, MTCL1, CREB3L2, RAP1A, SMOC2, KALRN, MTMR12, NANOS1, ERCC4, DNAJC16, MED13, UHMK1, MPPED2, SNX31, HSPBAP1, LRRC8B, CALD1, RNF145, ITGB8, ASB7, FBXL20, CBLB, MAP3K12, BMPR2, DDHD1, MFF, PPFIA2, VPS35, GOLGA6D, KCNA4, HEMK2, STEAP2, FBXW11, SHANK1, STK38, EPN2, CCSER2, NAP1L2, TNRC6C, NDUFB2, ATXN1L, PCLO, TMEM47, IGSF3, FOXL2NB, SLC14A1, SPRED2, SLC25A21, CCND1, ZC3H12B, LIMCH1, FAM20B, SMG1, ZNF469, SMURF1, MPP7, NAALADL2, PNRC1, SLC30A4, ATXN1, CCNA2, STS, RSPO3, CLIP4, PHF12, DOCK3, PCDHA3, RBM20, ADAM12, DNAI1, CD84, CUL3, ABHD5, PHLPP2, DHRS3, BTAF1, BNC2, CCNT2, TBC1D8, LRP2BP, FKBP15, ZNF367, ZC3HAV1L, SLC25A6, SOS2, WDR33, NCKIPSD, DENND1A, NRP2, FAM222B, FLT1, ARHGEF26, CA8, NAV3, ATP12A, ATP2B2, RAPH1, NACC2, ANO1, EIF4A2, NRK, POLI, AQP5, NIPA1, TEK, BICC1, JAKMIP1, LIN52, EVC2, NFYA, PYGB, COA1, KLHL3, HOXD1, UBE2A, CFL2, ACADSB, MED13L, FAT3, C2orf42, UNC13A, FHIP1A, STK35, VCF1, F3, PRDM1, SYNPO2, REEP1, ITCH, PLEKHM3, USP13, RAPGEF4, ARC, RBCK1, TRIM33, ITSN1, AGO1, UBR1, QTMAN, LSM12, PEX5L, PITPNM2, MYCN, CDHR1, RORA, PCDHA11, LMX1B, CGN, MDM4, INO80, FAM114A1, MLLT6, WBP2, PDE4A, IDNK, ATPAF1, SLC35E4, DDX3Y, CEACAM8, PLXDC2, SLC34A1, SRA1, SKIDA1, KSR2, PTPRG, RNF111, PSG11, DIP2C, FAM167A, CR2, CSMD1, PIK3R3, MEX3C, DYNC1LI1, KRTAP19-3, MAB21L2, TMEM63B, LRP2, CAB39, HCFC2, UBXN2B, VCPIP1, TNIP1, SDC1, ZNF716, PLCL2, MED26, ANKRD60, NPEPL1, ZPLD1, CCM2, PPP6R1, PATE2, TESK2, SIVA1, LRRTM2, RAP2B, ZBTB14, FAM161A, KLHL11, DLX3, TNFAIP3, HNRNPF, LRIG3, COQ10B, SLC6A11, MBD4, POU3F2, BBX, NCOA4, EPS15, ATP6V0E1, SOX4, FUT2, SLITRK4, RAD51D, ZNF711, NLK, SLMAP, PHAF1, KIF13A, MS4A10, PTPN21, SIRT5, ROBO2, PHLDA3, DBN1, RAB14, MKRN1, ZBTB10, ADAMTS15, B3GALNT2, SYBU, FBXO8, HS3ST5, ATG16L1, RPL27A, NF1, MAP3K20, PSMF1, TMBIM6, RCOR1, PDCD1LG2, RNF208, SAMTOR, KRTAP3-1, RFTN1, RTN4RL1, PHF11, ETV5, KCNK10, KCNH1, DLG5, GGA1, HIPK1, VSTM2B, ITGA6, MLEC, EML1, HBP1, GUCY1A1, SULF1, ACSL1, BACE1, FBXO32, SNX18, ATG4D, TNFRSF11A, PSG6, BARD1, EBF3, STIMATE, NFIB, PABPC4L, PARP8, GRSF1, MPRIP, MOG, ADCY7, LRRK1, SOCS3, SHISA6, ZBTB20, ADIPOR2, PTCHD4, BMP6, WBP4, KICS2, WDR44, MMP7, RAI2, KPNA3, CS, WAC, ADSS2, SAR1A, RGP1, ARL8B, ABCA5, SLC9A2, ABHD17C, RABGAP1, SAMD8, NCBP2, PIK3IP1, PDE7B, HNRNPA1L2, MAP3K1, NFIA, ARSD, KHDC4, PRKX, BCL3, PIK3CB, CUL5, MAGI2, LRIG1, RASL12, ADD3, SEPTIN7, SLC27A1, MEF2A, MMAB, SIX4, NALF1, DNAJB1, HIPK3, CNDP2, HERC4, MAPKAP1, ZNF772, EXOC6B, ATP11A, HNRNPUL2, SLC6A8, PLCB1, STX16, PRICKLE2, ST8SIA4, IQCH, CCPG1, BCL7A, ANKIB1, KIT, NEUROG1, NRBP1, BPTF, RUNX3, VAMP3, PTPRD, RNF38, FRMD4A, MB21D2, CREBL2, SCN2A, PCDHA1, MTMR10, AGPAT5, SPOCK1, PFKM, CDH11, CNGA3, PRKAA1, RAPGEF2, MSMO1, DUSP7, DNAL1, ANXA7, PROX1, ADCY9, JARID2, R3HDM2, SCUBE3, MN1, PCDHA6, CC2D1A, PCDHA9, PLXNC1, REEP3, EFNB2, RPS6KA5, EOGT, SYNM, NPY2R, CHD5, CLOCK, EBF2, WEE1, CAPRIN2, RALGPS1, YTHDF2, TNPO2, HOXA9, FLCN, MFHAS1, ZBTB46, IL6ST, RO60, PPHLN1, WASL, S100PBP, MID1IP1, DNAJC27, AMMECR1L, SECISBP2L, CYLD, MON2, TOR1B, BNIP2, PON2, SCN1B, BEND3, JADE1, CCNL1, ZMYM2, CEP170, MECOM, SHANK2, METTL15, CDC23, RALA, CBX6, ZNF804A, RAF1, ZFP91, STARD8, LPP, E2F8, SLC9A1, ST8SIA3, TRPM8, RAN, STAM2, GUCD1, AAK1, RANBP17, ITPKB, SYT11, GSC, TSPAN12, KLF2, DUT, KAT14, KLF10, GZMK, RGL1, GPR137B, MINDY2, HIPK2, AFTPH, G0S2, RFX4, PTCD3, RAB2B, SEL1L, USP6, DDX3X, AK4, GNRH1, DIPK1A, ATL2, SUB1, MYLIP, RBMS3, CPXM2, MICAL2, MAML1, DCBLD2, IFT81, ZIC5, UBE2D2, SYN1, NPAS3, DNAJA2, WNT3, THBS1, FASTK, TXLNA, FAM177B, PLPPR1, IL15, FN3KRP, GRAMD1B, TGFBR2, CDC37L1, EPC1, PCDHA5, CLIC4, LDAH, POGZ, PLXNA4, KIAA1217, GRB10, ATP10A, FAM76B, ZFAND5, SH3KBP1, SCN9A, MMP13, SLC38A2, WRNIP1, STAT2, FIGNL2, PIKFYVE, ZNF609, FAM234A, ZNF217, MECP2, NDFIP1, KLHL20, SMAD5, ZBTB18, SLC17A6, OTUD7B, SOCS6, RIN2, EPHB3, SATB1, IFITM10, PCDH10, GTF2A1, PCDHA7, PSG9, VPS4B, CPEB1, CLIP1, ANTXR1, CASZ1, TRAK2, FXR1, SERPINE1, UBL3, DDX6, PDE5A, GNB1, NDNF, SNPH, ADNP, HIP1, LLGL2, DCUN1D3, DPYSL5, KIAA2013, TNC, MAPK6, GFPT1, FNDC3A, RTN1, BCAT1, TRIM2, GABBR1, DKK3, MACF1, CYB561D1, RNF11, CASTOR2, ZNF445, CXCL12, UBE2D3, DCAF8, STK26, WNT10A, SRGAP2B, RICTOR, CTCF, ARIH2, ATP6V1B2, TMEM250, MEMO1, SMCR8, WNK1, PXDN, PIGA, BCAR3, PPP1R15B, BTG1, SESN3, EIF4E2, SERPINB12, VPS37A, EVI5L, EYA1, ENC1, ACTB, AEBP2, PRKACB, ARHGAP21, BUB1B-PAK6, ARRDC4, TET3, LONRF1, MSI2, RAB5B, PCDHA10, SIPA1L1, TAB3, GINS1, TENT5A, TUB, ATF7IP2, BRWD1, PRRT3, NHS, UCP3, MAPK10, TLN2, ZNF718, CD244, BTF3L4, PDGFD, RAB34, SLC49A4, ALG2, SPHK2, PARPBP, SEMA4C, PLS1, CLTC, SIGLEC8, FKRP, SAXO6, PSG2, FMC1, PHF14, ZNF644, GULP1, PFN1, CLVS2, CHEK1, PCDHA8, NR4A3, MFSD6, PCDHA12, HIC1, CCDC6, BEND4, BCL2L11, OSBPL11, S1PR1, LY75, MREG, RUFY3, COX8C, RHOB, ADRB1, PCDH15, BAMBI, ATG5, SHCBP1, OCRL, HYCC2, IL17RD, SH3RF3, CYSTM1, VAPB, TBR1, PPP2R5A, MPHOSPH9, MBD6, NMT2, TOGARAM1, FIBIN, FBXO48, ASXL2, STOX2, KCNC4, PPTC7, CNTFR, ELOVL5, KLHL17, PHF13, SLC48A1, HNRNPUL1, SAMD4A, GPR39, KCNC2, FZD6, NBEA, ABCA1, TGM3, CBY1, PLEKHH1, HNRNPA1, KRTAP26-1, ATP2C1, MBNL2, RACGAP1, RAB33B, MYH11, SGMS2, ARAP2, ADCY1, CNOT7, ARFGEF3, TSPOAP1, WWP1, CHD2, ZNF320, VGLL4, HNRNPD, CNOT4, WDR20, AUH, AP1G1, EREG, EHBP1, CLCN6, CBFB, PTEN, MAP2K3, SYT6, SLC26A4, LEMD3, BLCAP, P3R3URF-PIK3R3, SNX17, VANGL1, DOK6, JRKL, SLC2A13, IGF1, WNK3, SMOC1, ARFGEF1, XYLT1, ST3GAL5, CCND2, MACIR, BDKRB2, GNAQ, SP100, ATG14, ZFYVE26, CBX1, IREB2, AKAP1, CDS1, PHF20, TAF4B, MTF1, KIF3A, CARD10, SAR1B, ATXN7, EEA1, STX18, ATXN7L1, DENND6A, RUNX1T1, SLC12A7, SMAD4, ZBTB11, ANKRD13C, TMEM245, TNFRSF1B, IFI44L, ZBTB39, CACNA1C, RPS6KA2, EYA4, TNKS, MLYCD, MAP1B, RAB18, PCDHA4, LIN9, GJA1, LRP12, ZMAT3, PLAG1, GRK6, GNA12, DYNC1LI2, IGF2R, SCN8A, MCPH1, DTNA, GPR153, VPS37B, EEIG1, PIGS, SLC37A1, GLRA3, PLAA, FYRD1, CHST1, SPATA2, WDR26, WDR45B
Column: Table1.xlsx-Target_mRNA_prediction-Unnamed_32

Genes (132): GAPVD1, TACC1, MAPK14, IP6K1, ADGRL3, FKBP15, IPMK, TSPAN18, SKIDA1, SETD9, MFAP3L, EDNRB, ACADSB, DENND4C, MIER3, DOCK4, ZFAND5, DLX1, BNC2, TRAK2, ASB7, SMARCE1, BNIP5, SLC8A1, RBM20, ZNF831, DNAJA2, TM9SF3, ASAP2, PAX6, CAMSAP2, RCOR3, CCDC152, MAP2K3, ARHGAP5, EPC2, MAPK6, ANKRD34A, MDFIC, UTY, PXDN, DPYSL5, SESN3, CAB39, GPCPD1, PCDH10, CEP170, INSIG2, CBFB, PIKFYVE, WBP2, RIN2, KCNS2, DOCK3, GLTP, ZNRF3, KCTD16, GSC, LMBR1, ERBB4, ADGRL2, KLF12, SCN4B, SMURF2, PTPRD, PTP4A1, STK33, SOX4, HS2ST1, YTHDC1, ENPP5, ZDHHC7, ALG14, FRS2, RAD23B, GULP1, FBXO28, ADRB1, RPRD2, CCN2, PRKX, YIPF5, RUNX1T1, ARID5B, SHCBP1, CNOT6L, DDI2, GPR153, ORC2, CHMP4B, ETV5, DIPK1A, SPTY2D1, MAP1B, SBF2, YES1, STOX2, DIP2A, PPP1R12A, PTEN, PRKAA2, FBXO36, SLF2, SOCS5, FAM20B, CUL5, GAREM1, BEND4, EIF4G2, PIANP, TENT5C, TGFBRAP1, TAOK1, C3orf70, ATL2, KDM6A, NCKIPSD, WIPF3, WEE1, ZNF704, NME7, YIPF6, TMEM167B, FXR1, MN1, CRACD, MTCL1, RHEBL1, ETV3, ATXN7L1, SMOC1, TMEM63B
Column: Table1.xlsx-Target_mRNA_prediction-Unnamed_34

Genes (307): ASB5, NPY2R, SSRP1, BCAM, SPAG1, GPM6A, CFAP263, FAM107A, FCAMR, FBXL18, FBXO40, DCUN1D5, ADAMTS2, RCVRN, KAT6A, JMJD6, MDGA1, PTEN, MAN2A1, NR1H4, ZNF488, MAD2L1, PLXNA2, MAPK6, LRRK2, FMNL3, SWT1, TMEM260, SLC37A4, DUOX2, LURAP1L, YWHAH, CHD7, FGB, LMBR1, CEACAM7, TMEM127, CASP2, CD3G, SIGMAR1, PTPN21, MICAL3, METTL21A, PSMF1, AFF4, NUFIP2, FAM169A, CD276, KIAA0825, TRAPPC3L, MIEN1, EZH1, SYCE2, NT5C3A, EPB41L4A, RPTN, GRIA4, RPL28, KMT2A, GARRE1, PKNOX2, MED12L, RNF150, GPATCH2L, DHX16, FOXN3, CWF19L1, CNTFR, UBXN10, TMED7, ARL17A, SLC13A3, TGM2, ITSN1, FSHB, FGF23, NAXD, ATAD2B, GLP2R, TNS3, CEP162, ZNF512, MRM2, ZNF652, GPR139, OSBPL10, CTNNBIP1, MASP1, PARVA, ABCA5, AMIGO1, GSTT2B, MRE11, INVS, ASPA, YPEL3, SUGT1, TBCB, RCE1, JPH1, CHSY3, GIT2, ATRNL1, VEZT, SRSF6, RBBP5, ATL2, SPRY3, MPL, ADGRG2, SKA1, NUAK1, XK, WNT5B, ZFYVE26, TRPC4AP, PLAG1, RORA, POU2F2, PDLIM4, RGL1, ZNF569, CAMK2D, SIK2, DYRK1A, GPR176, FHOD1, TPMT, SAMD8, CBFB, MTMR3, CENPF, AGO1, GSK3B, ARMC5, UNK, AAK1, TXNL1, ITGA10, TAGAP, RAB15, PLPPR5, SON, KLHL36, TFDP2, PLEKHA2, SEH1L, SLC9A9, ADGRL1, SLC44A5, N4BP1, EOMES, FKTN, BBS1, CCL28, FRAS1, SEMA4C, GLRX, B3GNT9, VAT1L, KCNJ1, MEOX2, PPP1R14D, SLC9A1, OAS2, TEF, KRT2, ARHGAP44, INPP4A, SIRT3, CTNNA3, TLN2, SDC1, TWIST2, ARHGAP42, RHO, ASB8, CDH19, CSKMT, AGPAT3, MRPS35, SEMA4G, NFE2L2, SH3PXD2B, PLEKHB1, ALG9, KIAA1958, SLC6A11, TRIM23, EN2, PAPPA, KRT82, POTEA, TMEM164, MAP1B, IKBKB, DSEL, ZNF436, CNEP1R1, SLC13A5, ZBTB20, ZNF391, STUM, DYNC1LI2, CHRNB2, SRSF1, EYA3, ALDH5A1, BEGAIN, AP5M1, PRH1-TAS2R14, FRA10AC1, MBTPS2, DCAF10, ST6GALNAC5, NSG1, BBS10, SIAH3, TUBA4A, PATE4, FAM217B, OSBPL3, DKK3, HS2ST1, FOXO1, TRIM14, TMA16, FOXJ3, IL17RD, CENPO, PREPL, CRTC3, RUFY3, SPATS1, GPR26, TEX261, FAM135B, MAP3K13, PAK2, B3GNT3, PEAK1, RPRD1A, CYTH2, LSMEM1, EFR3B, LDLRAD3, WSB2, P4HA1, SETDB1, USP9Y, NAV1, IQSEC2, RC3H1, WNK3, HYCC1, SPARC, ATXN1, SCAF4, NOTCH2NLA, SINHCAF, AGTR2, TNS4, BAG1, MCM9, PTGER3, CCDC6, MOSMO, CHL1, GON4L, TMEM167A, DDX52, STK24, TLCD3A, NOVA2, MAP3K3, CDCA7L, GPBAR1, NDOR1, KCNQ3, TEX48, IER3IP1, TMEM200B, MSI2, REL, URGCP, RAP1B, MYCBP, SHISA2, ZKSCAN8, SLC16A7, SLITRK1, SARM1, ADCY2, UBTD2, ARIH1, AS3MT, ZNF662, SRSF11, MTSS1, MAP3K9, KIAA1549L, PRDM2, RAB14, MTF1, PAFAH2, PHF21A, CEP170B
Column: Table1.xlsx-Target_mRNA_prediction-Unnamed_38

Genes (147): KCNN3, PPP6C, TEF, MARCHF9, ANKRD52, RNF24, G3BP1, LCMT2, PTPN4, E2F6, SYT11, ABCB8, ENY2, FMNL3, KLHL36, TLN2, SSRP1, PFKM, PRCC, OPHN1, TRIM44, ATPAF1, GLG1, TNS3, CFAP97, URGCP, RBBP5, TFIP11, WSB2, MSL2, CPEB3, PITPNM3, RGS16, PLPPR5, POU6F2, IGF2BP1, ZC3H10, NFE2L2, SLC29A1, GPX3, STK24, BECN1, PRR15L, IFFO2, DCC, PEX6, SLC7A14, CSNK1G1, NLGN2, TPRG1, CREB1, NSD3, CFAP73, PIGV, GNG12, LUZP1, AS3MT, RAP1B, KCNH1, SLC16A7, CYTH2, CCDC6, DCUN1D5, ZFYVE26, PDZD4, SLC68A1, C2orf72, VAT1L, ADGRL1, OTUB1, CD180, NOL7, KCND3, CAMK1D, LMAN2L, HOXB3, RIMS3, BEGAIN, RCVRN, RPL28, UBE2T, SPINDOC, VPS33A, KIAA1614, SHANK2, TRNP1, CPNE2, FOXN3, PIANP, MRPS35, TMED7, STRN, CEP57, SF3A1, YWHAZ, RNF150, EYA3, VAMP2, LDLRAD2, SLC37A4, GAPVD1, CRIM1, TAGAP, RELA, SRSF1, SBNO1, ZFHX3, PLXND1, EN2, IQSEC2, RBM23, YIPF3, NRAS, BCAM, CBX5, MTSS1, HTRA2, ACHE, ENPEP, CCNL2, N4BP1, TTC39A, DERL2, AVPR2, TEX261, SZRD1, GLP2R, CBL, KDM5C, CDC42SE1, GARRE1, GSK3B, AMER1, ETF1, CYP26B1, RER1, PSMF1, GDPD5, SRGAP1, LYPD3, BSN, PSAP, NANOS1, LRRC14, PTPRF, RHO, AAK1
Column: Table1.xlsx-Target_mRNA_prediction-Unnamed_40

Genes (468): CD1A, SOX9, ZNF615, PTGFRN, LRRC19, POLR3B, GPATCH2L, SLC39A8, SETD7, SLC30A4, CDH8, BCL11B, CDH19, NUTF2, CNGB1, ROCK1, OGG1, KPNA4, CTLA4, ZBTB10, EGLN3, CKS2, TSC22D2, TMEM200A, CACNA1E, ROCK2, CACNA1C, NRXN1, ANKRD44, PSMD1, USP46, GPR88, AFF3, KALRN, PALM2AKAP2, APH1B, C14orf132, CAMTA1, RASEF, CDH7, XK, RIMBP2, VCPIP1, SREK1, PCP4, LUC7L3, CHRNA1, STT3B, CERK, BRIP1, CPED1, CLSPN, SH3GL1, CPT1A, MAP3K3, ZBTB34, MBNL3, SLC12A5, TRIQK, HMGA2, FCF1, CLEC3A, APLF, IRX2, NUFIP2, LNPK, ENC1, MTHFD2, PPP6C, MTRF1L, CAMK4, LIMCH1, AHRR, SLC1A2, CNTN1, KIAA1549L, SYNCRIP, SLC25A25, ARL5B, ITFG1, AGMAT, CDK6, MEIOC, NSF, CADM2, DAAM1, PDE3B, CCL18, ARID1B, SCAI, CLXN, TRIM67, LDLRAD4, WDR20, NDUFA10, GRIA3, RAPH1, PDPK1, MSR1, PVR, PHACTR2, PPP1R9A, FBXO34, ITGA4, ZC3H11D, TOM1L1, SIX4, MRPL49, METTL21A, YWHAH, ROS1, C8orf88, HAS3, IRAG1, TTC28, EXOC1, AXL, PJA2, ATP8B1, CAND1, SERINC5, ANKRD28, GPX7, SMU1, HAND1, EEF1A1, LIPI, WIPF2, SELENOT, PANK3, SATB2, NCOA3, ZFP36L1, FAM120A, GAS1, METTL9, RAP2A, PPP4R4, HCN1, SH2B3, SLC1A6, DEPTOR, DPP10, USP32, KCNMA1, SGIP1, AMER2, KCND2, NHLH2, RAB5A, HADHB, ROBO2, PDGFRA, ABCE1, ANO7, PPP4R1, RPS6KB1, DPY19L1, TMX4, ZNF140, CDK16, ERC1, SECISBP2L, CREBBP, OSBPL6, SMARCA5, SUGP2, KCNAB1, CSMD1, ADAM12, GRM8, SIRT6, TPH2, EMSY, ZNF426, EBF1, RABGAP1L, EIF5A2, EEF1AKMT2, DUSP6, AIDA, CCDC198, CSNK1D, GOPC, EGFLAM, FBXW7, RRP7A, PPTC7, FAM117B, HIPK2, ABHD10, ARSK, A1CF, C17orf58, HECW1, RNF180, WDR47, TENT5A, NUP50, GUCY1A2, GPCPD1, MDM4, DISC1, SPIN1, SEMA3A, HRNR, ESRP1, PHF6, PLAC8, TSHZ1, OLFM1, CPEB2, INSM1, SLU7, CDYL2, SNRK, TMPO, FAR1, CD93, APPBP2, TMEM33, NAT8, HPRT1, HBS1L, CALU, FUT4, BCL10, CC2D2A, ABHD13, KCNK5, PHF12, HMGN1, HMGCLL1, IRS1, CROT, FBXO47, SMAD7, ZNF793, HNMT, SAMD8, BRD10, GABRA4, MPPED2, USF1, MAP4K3, DMXL2, UBE2D3, STS, FST, NIPAL4, KCNMB2, RMDN1, KCNA4, MRTFB, CCNY, PTPRC, SELENOF, PIK3CG, TTC4, RAP2C, EDNRB, NPC1, RAB33B, HOMER1, RNF34, ADGRB3, SHISA9, B3GALT2, STON1, MLXIP, SREBF1, ZC3H12C, RNF19B, RSPRY1, PIM3, TPMT, DMRT3, CABP5, PPP3CB, CPSF2, RMI2, ATP1B1, USP6, SLC39A14, SEC24C, RFX3, OPA1, REEP1, GRIN2A, CREBRF, ST8SIA1, RGS8, ABR, CEP350, ZNF281, RPE, UMAD1, TMEM86A, TSHZ2, CCNYL1, PLG, ETS1, MAOA, CRTAM, DYNC1LI2, RASA1, FAM53C, FMNL2, BEND7, UNC79, ATL2, UBE2V2, PDE7A, CALN1, KCNQ5, NPY, TRAF3, DENND1B, PNMA1, PRICKLE2, IBSP, SLC2A12, KLHL15, NAALADL2, KMT2E, C5orf47, LYRM7, TRAM2, LDHA, MAP3K7, LRRC4, PRKAA1, SLC16A1, WDR72, FRS2, TRAPPC13, EBF3, MRPS25, KCNS3, VCAN, ABHD2, RNF6, MBOAT2, SSBP2, TET2, CD96, CCL11, C18orf21, ST3GAL2, NAA30, FOXP1, FAT3, WDFY3, ERBIN, ZNF326, MEGF10, SOWAHC, NAA15, FBXO9, PCM1, HNRNPA2B1, SPIN4, SLC14A1, MSRB3, SLC26A4, CCDC91, SLC17A6, ITGBL1, IL2RB, SSH2, IKZF1, PIBF1, RGMA, ZBTB20, SPAST, WASF1, KCNH1, GRIK2, TBC1D12, SEPTIN7, QKI, EN2, ZRANB2, FGL2, CPEB3, STATH, RPGRIP1L, ADD1, TSPAN9, SNX9, MAPK8, PAM, PIP4K2C, ARMC8, OXTR, CFAP58, IL12B, SGCB, HOXC10, AFG2A, RASSF8, EXPH5, CXCL17, DSC3, ZNF208, PLEKHM3, MAP3K1, MAP3K2, ARID5B, SH2D4B, FOXP4, ABRA, ABCA1, ADRA2A, HYCC2, RBM41, POF1B, ASAP1, GPR158, TENT5C, BACH1, LAP3, IMPA2, SCN8A, MAP4K4, CDR2L, LPCAT2, SLC9A7, GCNT1, ANKRD29, DCUN1D5, STRN, VPS13B, VPS26C, EPHA8, SNAI2, ZMAT3, ESCO1, ZNF570, SOCS5, CRISP3, MAPRE1, PPP4R2, COLGALT2, GSPT2, CNGB3, SIM2, SKI, ITGB1, PTER, PCDH18, AHCYL1, APOBEC3G, TXNRD2, PRDM11, RORA, DNAJB5, NMBR, JMY, ADAM23, PIM1, KCND1, SLC26A7, GLCCI1, DACH1, VPS13A, RP2, MIPOL1
Column: Table1.xlsx-Target_mRNA_prediction-Unnamed_44

Genes (515): PHF12, PCDH18, PANK3, RBPMS2, TSPAN9, KCND3, SCN8A, BTBD2, SBNO1, GLCCI1, MYPN, RASA1, KLHL15, ADCYAP1, PLEKHM3, EIF5A2, TMEM260, CS, ROCK1, APPBP2, TNRC6C, NOMO1, PCDHA13, ST3GAL2, AGMAT, CACNA1D, PFN2, PCDHA5, CRK, MAPK8, BRWD3, SLC30A4, ENC1, GBX2, LRRC4C, KPNA4, HCN1, CCNY, RAP2A, MTDH, NPC1, KAT6B, USP6, SEMA7A, LRATD1, TENT5C, STS, ASXL2, ONECUT2, SAMD4A, SYDE2, RFX3, TBC1D15, SH2B3, PAPOLA, SYT11, GPR37, ABCA1, LAMC1, RORA, CELF2, CPEB2, MTF1, TIMM9, RNF19B, TTLL7, PCDHA9, SPAST, SNRK, SCN1A, RGS17, KIAA1549L, PIAS4, CRACDL, ADGB, PIP4K2C, DNAJC15, FAM120A, MCFD2, ARID5B, ADRA2A, TNS4, SREK1, CALN1, CDK16, BLOC1S5, CNNM1, NFYB, ABCB11, EN2, DEPTOR, SCIN, NCOA3, PAQR3, OXSR1, SLC17A6, DLGAP2, ZFP36L1, KMT2D, DPP10, XBP1, TET2, PALM2AKAP2, MAP3K1, GHR, HUNK, HMX3, DUSP6, RAB41, PDZD8, KMT2E, HIPK2, CHN2, GRIN3A, NRIP1, RGMA, ROBO2, PCDHA11, BRD10, SOCS5, AFF3, HAS2, MT1A, SATB2, CREBRF, CLPX, TFDP2, WDFY3, RND2, KCNK1, FGF14, DKK1, CPSF2, NIPAL4, EGFLAM, SEC24C, CDYL2, MAP3K3, NRXN1, KLF7, ANKRD44, TES, PCNX1, CAMK2N1, ITGBL1, CRTAM, ATP8B1, ZNF385B, SREBF1, MTHFD2, TSHZ2, CAPZB, YTHDF3, ZNF24, PCDHAC2, NUTF2, C2orf69, TERF2, KCNJ1, ZNF804B, VCL, SPPL3, GDNF, NLGN1, NCOA1, EBF1, MAP4K4, POFUT2, SNTB2, ADAMTS3, HYCC2, DCP1A, NTN1, KIF1B, QKI, ALKBH1, HADHB, ABR, SKP1, PLEKHA8, PCDHA2, NAALADL2, KCNC3, CNTN4, WNT10B, PCDHA10, ABHD2, STRN, UBE2V2, TTC28, SNX9, AKAP12, CCDC144A, PCDHA4, PTGFRN, NR4A2, PDE3A, ESRRG, SIM2, GABRB2, EHD4, SPIN1, KCNS2, MAPK6, FAM81A, PAPOLG, NEUROG2, EEF1A1, ANK3, TBCEL, CCNYL1, SEL1L3, SHISA7, BMP3, ST18, ANO4, SEPTIN7, IQSEC2, GRM8, NAP1L4, PDPN, ZNF281, NCOA2, PPP6C, SCN10A, NCKAP1, RIMS2, ATP1B1, GRIK2, CAMK2G, ST3GAL6, SHISA5, ARK2C, ZDHHC3, ARK2N, PDIK1L, RNF180, SGCD, CACNA1E, TSC22D2, PRICKLE2, DCAF8, NDUFB9, SLC16A7, MRS2, DST, CYB5R4, NOMO2, NAA15, DDX5, SALL1, PSME3, PNMA2, TMED5, BCL11B, SLC12A5, PLPPR4, DDX3X, CACNA1C, DESI1, SHANK2, SESTD1, RASEF, SLC6A5, PCDHA8, ADD3, EDNRB, PACSIN1, RNF128, MACROD2, HAS3, SETD9, PPP1R9A, CDR2L, FHIP1A, FST, ISOC2, CHD1, BAG2, CROT, TARDBP, EBAG9, CAMK4, SAMD8, FAM222B, NAA30, TBX15, SNAI2, PCDHA7, SKI, NUFIP2, FGF12, PCDHA1, HMGN1, DAB2IP, PCDHA12, MYT1L, DDX46, NOVA1, TRPC4, GPCPD1, CPEB4, ZC3H12C, PTBP3, BACH1, GPR88, NPAT, LHX6, LRRC4, TFCP2L1, ALX4, SUV39H1, RIMBP2, MRPL49, LINGO1, TSHZ1, SIRT6, ERC1, GALNT10, FYN, TCF4, AP5M1, PIM1, LIN28A, SDC3, IRS2, RFX7, MAP3K7, TPM3, PIK3R3, SRGAP1, TANC2, ZMIZ1, FOXP1, NDNF, RLIM, TMEM65, PDGFRA, DCUN1D1, LDLRAD4, YWHAH, TRAM2, HSPA8, ZFPM2, RUNX1T1, GSE1, CSMD1, GRID2, CTTNBP2, ZNF496, ANO8, UNC5D, FTO, PDPK1, PDE3B, MSRB3, KHDC4, ERBIN, HNRNPA2B1, PSMG1, ESCO1, ALPK3, SETD7, KCTD16, CDK8, TMEM200B, CSRNP3, TRIM6, HECW1, STT3B, NAV3, DSC3, RORB, STAU2, CLGN, KPNA3, DCUN1D5, MDGA2, ZBTB46, S1PR1, NFIA, PCDHAC1, LARP4B, STXBP5, TMEM86A, PLEKHA3, FBXO34, CTDSPL2, PPL, EVI5, PCDHA3, NFIX, IMPA2, RASSF8, SLC24A4, DACH1, RPGRIP1L, RECK, PCDH10, PJA2, ABCB5, THAP1, UNCX, CPEB3, BTBD3, RAB30, NCOA7, HNRNPA3, GDI2, HOXD10, MBOAT2, ATP8A1, PCDHA6, TRPM3, CDK6, EPC2, WDR47, TTBK2, VCAN, CADM2, LUC7L3, SLC25A25, CPT1A, REEP1, NHLH2, MEIS1, RIC1, ST8SIA3, ZSWIM6, HMGCR, KCNK15, HOXC13, SIK1, ADGRB3, TMEM59, PURB, BEND6, SELENOT, CNOT2, FRS2, EPHA4, SMG1, CCDC85A, TRAF3, PDE8A, HIPK1, NSF, TRPS1, TOGARAM1, ONECUT3, MINAR1, CD302, SLC35E1, KCNJ13, HS3ST4, TULP4, KCTD1, SMAD7, ADO, SLITRK3, MLLT3, MORF4L1, BACH2, AXL, UBR5, ATXN7L1, PRKAA1, ZFHX4, TMED7, UNK, LDHA, UNC79, CDC42BPA, CASC3, RMND5A, PLD5, DENND5B, METTL9, PPTC7, ZCCHC14, REEP3, CREBBP, CDH6, CREBZF, SH3KBP1, ZNF207, ABHD13, GIGYF1, ABI2, SYT14, GAS1, RERG, PIM3, DNAJB5, TM9SF3, AHCYL1, PDE4D, PCDH7, CSNK1D, CTBP2, RCAN1, DGKH, ZNF324, RNF115, SGIP1, ADD1, USP32, SMARCA5, EPHA8, EIF2S2, CERK, CEND1, LY75-CD302, RBM33, USP46
Column: Table1.xlsx-Target_mRNA_prediction-Unnamed_46

Genes (105): DERL2, BAMBI, MYO5B, PLSCR4, CNOT7, ZNF827, FGD4, ZDHHC1, APCDD1, HAUS8, VANGL1, E2F3, KDM2A, DNAL1, PRRG1, HBP1, FLT1, PDLIM5, ARMC8, FAT4, LZIC, RAB11FIP5, CCNG2, CCSER2, ABCA1, SEMA7A, RGMB, CNOT6L, FEM1C, EDA2R, HCN4, CDC23, PTPN4, SACS, ANO6, ULK1, SGTB, ETV1, SLC29A2, TMEM127, HLF, STC1, STRIP2, IKZF4, NPLOC4, SNX8, U2SURP, AGFG2, RUFY2, SLC2A4, NHLRC3, WFS1, ST6GALNAC6, ZBTB9, GDF11, C2CD2, UEVLD, STK38, FBXO48, MED12L, PGM2L1, KLF11, ABHD5, PKD1, BICC1, PKD2, TRIP11, NIN, PCMTD1, FSD1L, SFXN5, GPR63, SYTL4, COX7A2L, NRIP3, SAMD12, FAM117B, MIDN, DOCK4, ATG2B, WDFY2, PTPN3, ZBTB18, NTN4, OXR1, CRY2, OSM, EGLN3, ARHGAP35, UBE2J1, ZBTB33, RASA2, CD69, MINK1, ZBTB8A, ZFPM2, FZD3, TBC1D17, LDLRAP1, TNKS2, GIT2, ZDHHC8, SLC16A9, ORMDL3, CC2D1A
Column: Table1.xlsx-Result_of_Venn-hsa-17

Genes (195): NFATC2, EPC1, KCNA4, BTAF1, SLC9A2, STEAP2, BCL7A, RAPH1, RORA, CDH11, DAG1, ELOVL5, FMR1, BCL3, EEIG1, RPS6KA2, ASXL2, MBNL2, TNRC6C, EFNB2, BCL2L11, LEMD3, MIER1, EYA1, CLTC, TNRC6B, CNOT6, HIP1, MXD1, GTF2A1, PRUNE2, CCDC88A, INO80, MEMO1, ATG14, SPHK2, SMG1, CPEB3, IGF1, KCNJ2, CEP350, WDFY3, SYBU, RBMS1, CACUL1, BRWD3, IVNS1ABP, CD84, GRAMD1B, IL6ST, FAM168A, PIK3CA, TAF4, USP37, SULF1, SYT1, BRWD1, SMURF1, RAB18, SERINC3, EMC7, CCNT2, SECISBP2L, VANGL1, DOCK10, IMPDH1, SUZ12, CREBL2, SLC16A7, CYB561D1, MOB1B, HECW2, MPRIP, PMEPA1, RNF38, ATP11A, ANKIB1, PTGES3, ARFGEF1, GRSF1, RICTOR, WNT10A, EPHB3, TGIF1, SAMD4A, SOX6, CSPP1, PHIP, PGM2L1, TNFRSF12A, SEC11A, TOR1B, KLHL17, ZNF521, FHIP1A, WBP4, DDX3Y, MAP3K1, CLIP4, DDX6, DHX40, TNIP1, SLMAP, WBP1L, DLC1, NRBP1, VPS37B, SLC6A11, AFTPH, SCN1B, AMMECR1L, CLIP1, SLC30A7, PHF14, NF1, RAB8B, USP8, WNK3, INO80D, DOCK5, LPP, BTBD7, KLHL28, FOXP2, ZBTB4, MPPED2, ZMAT3, ATXN1, NHS, POSTN, CCDC126, ITSN1, EHBP1, TIA1, RNF167, MBNL3, KDM2A, SCN8A, PRC1, SIPA1L1, DDX3X, ABHD5, MSI2, TUB, MED12L, ANXA7, LONRF1, KLF13, FASTK, RUNX3, ULK2, ZFP91, PCDH7, LRRC8B, SLC2A13, MEF2A, EPN2, QKI, SMOC2, ST3GAL5, RAB21, TMBIM6, KAZN, MAP4K3, KIF3A, ARHGEF26, VGLL4, ZBTB20, PRKAA1, LNPEP, PHF20, SYT11, ITGB8, DENND6A, TFCP2L1, G3BP2, MGAT5, KLF10, REEP3, ITPRIPL2, DNAL1, AFF1, PCDHAC1, SH3KBP1, TET3, GSKIP, HOMER1, PITPNM2, ATF2, VPS35, CDC42BPA, REST, SCN2A, ATXN1L, ACSL4
Column: Table1.xlsx-Result_of_Venn-hsa-miR-19a-3p

Genes (44): ATXN7L1, PCDH10, SOX4, PRKX, ETV5, CAMSAP2, GPCPD1, TAOK1, DPYSL5, EPC2, ERBB4, NCKIPSD, TM9SF3, ASB7, PPP1R12A, ACADSB, SKIDA1, SHCBP1, DOCK4, GULP1, CNOT6L, SESN3, WEE1, PTPRD, FKBP15, RIN2, TRAK2, ATL2, CBFB, MAPK6, MDFIC, KDM6A, ZNF831, PXDN, STOX2, MAP2K3, DNAJA2, FBXO28, ZFAND5, C3orf70, ZDHHC7, RUNX1T1, ENPP5, BNC2
Column: Table1.xlsx-Result_of_Venn-hsa-miR-19b-3p

Genes (241): HELZ, AUTS2, EML4, LRCH1, BAZ2B, CTTNBP2NL, UBN2, ZNF292, NAA15, TET3, PSD3, TADA1, FNIP2, STK35, MAT2A, ARNT2, PPP1R12A, USP46, SRPK2, CHL1, NDST1, MARCKSL1, GNPDA1, STX12, ADAM19, POM121C, C6orf62, NLK, CRLF3, CNOT6L, PKIA, CPEB2, LIPH, PDXDC1, SETD2, PRP4K, SNX30, IGSF8, CTNNBIP1, RCHY1, TGFBR3, TBC1D15, AKAP12, CHD7, PIK3R3, TECPR1, SDHD, TBC1D9, CASD1, KIAA1958, HAS2, HDAC7, LPP, NUS1, EPAS1, MAP3K3, PALLD, WHAMM, JARID2, FOXO4, HNRNPU, ZBTB44, MRC2, MINPP1, CELF1, ORMDL1, HS6ST2, SNX27, PAQR9, LBR, MAP7, ZBTB43, BLCAP, PDPK1, HMGB2, TCF24, MPP2, ZIC1, SEMA4B, TOP1, NDC1, ZC3H12C, HS6ST3, PRRG1, MAP3K9, KLF3, SLC25A36, CCDC6, HOXD10, HYCC2, CUL3, TMEM178B, PPP1R13B, MSMO1, RNF43, PLA2R1, MOGS, TMOD1, TNRC6C, ACO1, ELF4, NAP1L5, ESRP1, ZFHX3, GALNT12, VCAN, EIF4ENIF1, RBM27, STX17, ASAP1, CADM3, SEMA6D, PLCXD3, BTBD7, GPSM1, C8orf58, MEF2A, FIGN, HEXIM1, PFKFB4, TRPS1, CBLB, TARDBP, COL4A1, MFHAS1, PKP4, RUFY2, FBXO32, SPSB4, MEF2C, RAD17, PCDH19, PRR14L, PBRM1, EPS15, PDE7A, PKNOX1, IRF1, CEP350, RCOR1, SFXN5, TNFAIP3, FKBP5, PPP6C, FAS, DIP2C, USP24, ATXN7L3, IPPK, HSPA12A, CHUK, TMEM64, SYT4, STXBP5, N4BP1, CXCL12, NRXN3, ZNF655, SMAD3, SS18L2, RBM25, RNF38, PAK6, ZC4H2, GHITM, CASP7, WNK1, WNK3, INO80D, C2orf69, CHST15, TAB3, ZCCHC2, ZEB1, SPOCK1, TAOK1, TNRC6B, TMEM170A, SLC4A4, FUT4, ISL1, TRRAP, CCNG1, PIK3C2A, RSBN1, VCPIP1, BICD2, PPP2R5E, TXLNG, PDE4B, ANKRD50, SYS1, FGD4, STRN, EBF1, SREK1IP1, ATP11B, OSBPL8, NAA50, ELL2, TANC2, ARSB, NACC1, GPRC5B, CDK17, ESRRG, CEP85L, BBX, SLC1A1, AFF1, TENM1, HOOK2, TET2, RPRD2, DCP2, MDFIC, MAPRE1, MED13L, TNKS2, VRK3, BLTP1, REPS2, QKI, FAM114A2, CLDN12, TGFB2, A1BG, EEA1, PRDM10, ACSS3, RAB8B, CTCF, CLK3, EIF4E3, PAPOLG, RAPGEF2, FZD5, IDH1, EBF3, NCOA6, PRDM1
Column: Table1.xlsx-Result_of_Venn-hsa-miR-23a-3p

Genes (25): RPL28, CCDC6, ZFYVE26, EYA3, BEGAIN, SSRP1, EN2, STK24, GSK3B, TEF, MRPS35, TNS3, FMNL3, SLC37A4, TEX261, AAK1, IQSEC2, WSB2, RBBP5, SLC16A7, N4BP1, BCAM, TLN2, NFE2L2, RAP1B
Column: Table1.xlsx-Result_of_Venn-hsa-miR-28

Genes (109): NUFIP2, BCL11B, LDLRAD4, TET2, TRAM2, SATB2, MTHFD2, NPC1, ROBO2, GRIK2, RIMBP2, SIRT6, HADHB, ABHD13, ZNF281, REEP1, LUC7L3, ZFP36L1, EBF1, NAA30, KIAA1549L, RORA, SIM2, SKI, MAP4K4, FBXO34, CERK, EIF5A2, MBOAT2, DNAJB5, MAP3K3, RASA1, HIPK2, TTC28, RFX3, CROT, ESCO1, STRN, SPIN1, FOXP1, GAS1, PHF12, DSC3, ABCA1, GLCCI1, BACH1, PDE3B, ABR, AFF3, NCOA3, TSHZ1, RNF180, SNX9, SETD7, SNRK, HAS3, NUTF2, SH2B3, ANKRD44, ZC3H12C, MAP3K1, ST3GAL2, METTL9, CAMK4, SREBF1, SMAD7, NAA15, SNAI2, PPP6C, CPEB3, PRICKLE2, DCUN1D5, TRAF3, HYCC2, ARID5B, CDR2L, NIPAL4, PPP1R9A, WDR47, ABHD2, PRKAA1, DEPTOR, KLHL15, TSC22D2, PCDH18, CPEB2, BRD10, CDYL2, CCNYL1, CPT1A, IMPA2, CPSF2, FRS2, RGMA, LRRC4, SLC12A5, USP46, AXL, CDK16, ROCK1, VCAN, SMARCA5, RASSF8, ENC1, PLEKHM3, MAP3K7, PIP4K2C, MSRB3, ERC1
Column: Table1.xlsx-Result_of_Venn-hsa-miR-33-5p

Genes (154): NDRG2, ELAVL2, KAT6A, TIA1, ELOVL5, PMP22, PCF11, TET2, FZD3, TMCC1, UBE2F, TRIM71, GALNT3, LRFN5, ATL2, SLC25A3, NRK, TNPO1, PPARGC1B, PRP4K, AEBP2, TMED7, PHF6, EIF4B, GPR37, TGIF1, TMF1, ZBTB20, HEG1, GABRA1, MORN4, KCTD15, TAOK1, SPOCK1, PDE3A, AKIRIN2, WDR47, MYCBP, PSME4, SCHIP1, ATP11A, BMPR1A, ATRX, ATXN1, FOS, LRP12, NPTX1, FOXP1, KIF13A, MIER3, ZEB1, FBN2, THBS1, USP6NL, TPD52, KLHL23, APLP2, DPYSL5, TSPAN14, PIEZO1, KBTBD2, CDK6, KLC2, ROCK1, CANX, PRKAR2A, PTPRJ, KLHL28, TXLNG, LCOR, STK24, DMD, RTF1, PURA, DCBLD2, CHD9, CACNA2D1, PDE4D, MEIS2, UBE2E3, USP49, INO80D, SSX2IP, ANKRD50, GOT2, EBF1, NUFIP2, EIF4G2, MYBL1, NOTCH1, LRCH2, FOXP2, DENR, CTDSPL2, AP1S2, YWHAG, HIPK1, UHMK1, KIAA1549, HOXA9, KIF3A, ANKRD13C, DPY30, DNAJC5, FBXO28, FAM76B, CSRNP2, CAND1, DVL1, ARF6, MGAT4A, TET3, ROCK2, FMR1, TMPO, SCAPER, PRDM10, PTPRU, RSBN1L, LLGL1, CUL3, ATP7A, HNRNPU, PURB, DDIT4, SMARCA4, HIPK2, ZBTB34, GABBR2, IGF1R, PTPN4, MAPK8, DIP2C, ZFAND3, TCF12, GLI2, MEX3A, PSPH, VPS54, PRDM16, DYNLL2, SRSF4, TSPAN3, PDE4A, TOP1, RUNX1, TRAF3, CKB, SIK2, EDC3, ITGB8, PTAR1, MLLT10, AAK1
Column: Table1.xlsx-Result_of_Venn-hsa-miR-139-5p

Paper: PMC11903756 (part 4 of 5)
